Paper: PMC12190738
Source: Rummagene, which extracts columns of genes from supplementary tables. Genes are given as human symbols even where the study used another organism, and not in the table's order.

Column: peerj-cs-11-2805-s001.xlsx-Sheet1-Function
Genes (10): ATP5PF, F10, F11, F12, F2, F3, F5, F7, F8, F9
